Paper: PMC11014613
Source: Rummagene, which extracts columns of genes from supplementary tables. Genes are given as human symbols even where the study used another organism, and not in the table's order.

Column: media-2.xlsx-S4-Supplementary_Table_4_Genes_for_which_germline_mutation_carriers_were_excluded_from_TCGA-BC_and_PMBB_nonLFS-BC_analyses
Genes (44): APC ATM BAP1 BARD1 BMPR1A BRIP1 CDH1 CDK4 CDKN2A CHEK2 DICER1 FH FLCN MEN1 MLH1 MSH2 MSH6 NBN NF1 NF2 PALB2 PMS2 POLD1 POLE PRKAR1A PTCH1 PTEN RAD51C RAD51D RB1 RECQL4 RET SDHA SDHAF2 SDHB SDHC SDHD SMAD4 SMARCB1 STK11 TP53 TSC1 TSC2 VHL
